Paper: PMC7044727
Gene lists read by software from the paper's tables and supplementary files (Rummagene). Names were converted to human gene symbols, whatever the organism studied; row order is not kept.

Column: zns1453.nxml--Gene_symbol
Caption: (Fig. 9H). Importantly, the majority (57%) of cell death-related upregulated heterologous genes were anti-apoptotic (**Table 6**)  Functional analysis of the phagocytic microglia transcriptome reveals changes in apoptosisPRDX1SIRT1SMOSOD2SPHK1UBE2BXRCC5PRNPTGM2CNTFFGF2FGF8VEGFARARGIL6BADFASFOXO3GAS1NLRP3PPP2CBPTENRHOASCRIBSTK3TFPTGALIL1β
Genes (27): BAD, CNTF, FAS, FGF2, FGF8, FOXO3, GAL, GAS1, IL6, NLRP3, PPP2CB, PRDX1, PRNP, PTEN, RARG, RHOA, SCRIB, SIRT1, SMO, SOD2, SPHK1, STK3, TFPT, TGM2, UBE2B, VEGFA, XRCC5
